Paper: PMC9822106 (part 104 of 178)
Source: Rummagene, which extracts columns of genes from supplementary tables. Genes are given as human symbols even where the study used another organism, and not in the table's order.

Column: pcbi.1010761.s009.xlsx-Epi_GEMs-V3614
Genes (44): NCF4, TXNDC11, TRIM41, TBC1D10B, ARHGEF15, MTMR4, KLHL9, CSF1R, LCOR, FBN1, ZNFX1, TACSTD2, ZBED2, ZNF680, GAS1, SPATA13, SAMD4B, MICU2, VCAM1, CFP, ANTXR2, HYCC1, SEMA3B, GBA2, NMB, GPR155, DPYD, SOS2, UBQLN2, CENPW, MDK, ZNRF2, CNEP1R1, KLHL18, CPPED1, MXRA5, C3, YBX3, PIF1, PHF12, BTN3A3, RPS27, TRAF3, CDK1

Column: pcbi.1010761.s009.xlsx-Epi_GEMs-V3615
Genes (46): TCEAL9, YY1AP1, SLC16A3, MUCL1, CTDP1, TCFL5, AMY2B, C1GALT1, TCF4, BST1, ZNF841, FGFBP1, LYPD3, MLKL, ARHGAP25, VIRMA, SLC25A42, SAMD1, KIAA1328, GKAP1, SH2D2A, C2CD5, PDS5B, CHD1L, HYPK, NACC2, DYNLL2, RBKS, PRSS8, CLU, ZNF407, ZNF345, HEXD, RAB29, ZNF783, TAF3, PSD4, POLR3E, ZNF589, CCDC28A, AGO2, FBXO3, AJM1, PRMT7, SMG6, ZNF430

Column: pcbi.1010761.s009.xlsx-Epi_GEMs-V3616
Genes (42): PLVAP, MYBL2, PDK3, FANCA, AVL9, HSPG2, ANAPC1, KLHL20, SLC25A26, MED13L, RIGI, PARP8, PDE12, SMKR1, PFKFB4, COG8, TSPAN5, ZNF331, SOD2, KHDC4, STAT5A, SLC25A20, TOX, OPN3, LPIN2, F3, PTTG1, AKT2, WDR73, CAV1, SELE, CACUL1, MTMR11, CCDC146, NSF, MMP14, ZNF77, TRAPPC2, DKK3, MB, SNAPC1, KIF22

Column: pcbi.1010761.s009.xlsx-Epi_GEMs-V3617
Genes (44): CREB5, EBI3, CHIC1, C3orf62, TBC1D4, ADAM19, FAS, CASP2, MIB1, RHPN1, ZNF548, TCF7L2, KLHL6, ZNFX1, MCM3AP, MAP2K4, ZNF48, NPRL2, FMO4, RCBTB1, TTPAL, RAB3GAP2, RAB29, GLUL, DPEP2, RSAD1, NBPF9, ZNF699, ARSA, CHSY1, SRD5A3, PRSS8, MCPH1, ZNF324, ZNF354B, MICB, SPRR2G, KBTBD2, BBIP1, LATS1, GHRL, MTSS1, DCAF16, SLC16A6

Column: pcbi.1010761.s009.xlsx-Epi_GEMs-V3618
Genes (45): NXPE3, ST3GAL2, ATP6V0A1, LRIG2, CCDC174, MED14, WARS1, SGIP1, TFF3, PDP1, TOGARAM1, PHKA2, CYB5R5, AURKB, RBM45, LRBA, SAP25, SLN, XPO1, ZFC3H1, AQP9, SPIN2B, SUSD1, CD9, ZNF678, LACTB, SMAD7, CDKN2AIP, FBXO34, TBKBP1, XPA, RARRES1, JAKMIP1, INTS6L, NPEPL1, WASHC2C, SEC24D, WDR11, PTPRE, TUBB4B, TMEM182, PTGER4, H2AC25, SOAT1, CMTR2

Column: pcbi.1010761.s009.xlsx-Epi_GEMs-V3619
Genes (46): MATN2, FAM53C, RDH5, PHF2, ZNF570, OMD, ATG2B, MTERF2, P4HA2, NCOA3, TYMP, COL5A1, TRMT13, EXOC8, RPS6KC1, MICAL2, DHX30, KLHL15, CDKAL1, GCLM, PRDM15, CALCOCO1, ZHX3, GLCCI1, MON1B, MDK, VWA1, PPP1R9B, TTF1, PUS7L, CTSZ, C6orf132, OSBPL11, SCAI, RHOB, WDR7, DNAJC16, CREB3L2, C19orf47, TBP, USP9X, BOLA2B, SP1, PGAP1, KLHL27, USP32

Column: pcbi.1010761.s009.xlsx-Epi_GEMs-V3620
Genes (42): ZNF385D, PLA2G7, KLK6, SLC27A3, MYBL1, ASRGL1, SSX2IP, POLG, CRABP2, TRIM35, AKTIP, FXYD3, FCGR3A, ICA1, FAM228B, SLMAP, RAMP2, MIS18BP1, PHKB, FEZ1, ZCCHC7, ARRB1, OTULINL, SERPINB13, SP3, SAMD9L, PTPRE, MTUS1, ZNF644, NBL1, TPM1, GNG2, AEBP1, ARHGEF40, USP25, SPOPL, VILL, PTPRB, SGPP1, ZNF329, SENP3, COQ7

Column: pcbi.1010761.s009.xlsx-Epi_GEMs-V3621
Genes (42): EML4, HTRA1, ARK2C, FOS, CD36, EPM2AIP1, PUS7L, HAUS2, AMIGO2, FSTL1, SEMA3B, SERPINE2, EGR1, CSTA, NNT, ACTA1, DZIP3, CRYZL1, IDE, CCDC191, ZNF761, TBC1D9, DUSP4, SERPINF1, ANGPT2, SH3BP2, PMAIP1, GNLY, BRD3, SAT1, C3orf62, ZMYM6, STRADA, MSC, LIF, OLR1, GCHFR, CCNB2, RFX5, CPE, MEF2D, GPM6B

Column: pcbi.1010761.s009.xlsx-Epi_GEMs-V3622
Genes (40): PLPP1, FBXO28, CACUL1, FAM228B, CPSF2, WDR76, PEX1, ANGEL2, PRKACA, FCRL2, NMT2, JAK2, H3-5, IKZF5, MIDEAS, NHLRC4, SLC40A1, ZKSCAN2, TNNC1, CYP4V2, TMEM170A, MCTP2, SMPD1, IGF2R, BRWD3, KDM5D, TSPAN1, NNT, CCR7, DNMT3A, ZNF304, RASA1, TIFA, TBKBP1, LRRC69, FAR1, CAVIN2, KLHDC7B, RNF216, PELI3

Column: pcbi.1010761.s009.xlsx-Epi_GEMs-V3623
Genes (42): APOBEC3F, SOSTDC1, MITF, CEP85L, MALT1, PDGFRL, CDCA7, GARRE1, DGCR8, PTPRJ, EML4, PTHLH, SNX18, BCL2, POU5F2, LMTK3, TMX3, S100A14, GADD45G, PAXIP1, SPP1, ALG11, EGLN1, LYRM1, XKR8, TLR7, USP4, C2CD3, ABLIM1, AQP9, LMBR1L, ZFR, CRYAB, PDLIM1, DOCK5, TNFSF13B, KYAT1, HVCN1, LGMN, TDP1, ARSA, SATB1

Column: pcbi.1010761.s009.xlsx-Epi_GEMs-V3624
Genes (46): HIF1AN, ZNF778, ERMP1, NUAK1, D2HGDH, CPE, SGTB, CA9, MAP1A, RFX1, GALNT7, INPP5B, DHX58, ZNF615, COLEC12, BTBD7, GALC, ISG15, HCAR2, NBPF12, HACD1, ABTB3, ESF1, C12orf60, SLC23A2, ANGPTL2, HSPG2, XPA, CKAP2, RBM22, PNP, BCL2L14, PRRX1, TIFA, AASDH, SGF29, ARAP2, ZNF571, PFKFB4, MINDY1, HELZ2, RNASEL, DNASE1, TIPE1, TECPR1, EFNA5

Column: pcbi.1010761.s009.xlsx-Epi_GEMs-V3625
Genes (45): CDC42EP4, USP28, BICRAL, ST3GAL1, DHX38, CUL9, RBM27, BMP2K, CYB5D1, MEF2A, HS3ST1, PIK3R1, ZNF333, RNF43, TGM2, ZNF552, ZNF284, TAF6L, ARAP1, PGBD2, GAN, MOSPD2, ADAM17, TMEM170A, XYLT1, BCL2, DTNBP1, H2BC21, RAD1, RNF19B, TENT5C, MAPKAPK2, DDX3Y, GARRE1, HUWE1, H2BC11, MMP3, GATAD1, PIK3C2B, TTC38, MAGT1, ZNF142, ACACB, JUNB, AKAP17A

Column: pcbi.1010761.s009.xlsx-Epi_GEMs-V3626
Genes (44): SYNGR1, KCNJ2, HELLS, SLC37A3, ELP2, CYB5D1, TMEM181, PARP10, APMAP, ELF4, APP, MUC16, ERO1A, TAF8, SYS1, KLHL12, INPPL1, HAUS3, PILRB, ZBTB2, WDR59, N4BP2, SLC38A10, SAA2, MAML3, TRIM23, ATXN2, ZNF251, S100A7, CCL7, CMIP, ZNF682, ZSCAN9, PAN3, FRY, TADA2B, BICC1, APOL3, ZFYVE26, ARSG, USP6, EME2, ABAT, RABGEF1

Column: pcbi.1010761.s009.xlsx-Epi_GEMs-V3627
Genes (45): ADIRF, NNT, ZFHX3, DBF4, AGTPBP1, MIDN, CD7, SLC25A36, SWAP70, KPNA5, AMPD3, AMT, PTAFR, WASHC1, CRISPLD2, C15orf40, PHF3, LPCAT1, RPS6KA3, CCR5, CD200R1, MAP4K5, BMAL1, ARK2N, MRTFB, MRPS24, OSBPL11, PRPF39, IFIT1, OCEL1, CXXC5, NUP214, TUBA1A, SFI1, PLAG1, TFEB, ETV7, ZMYND8, MED14, ENO3, ZBTB18, PDPR, SPNS2, LRIG1, CTBP2

Column: pcbi.1010761.s009.xlsx-Epi_GEMs-V3628
Genes (45): CPSF7, SFSWAP, CENPT, TNF, NUPR1, NFYA, PID1, METAP1D, SHTN1, CLOCK, MCPH1, PLK2, RPRD1A, NUSAP1, PPP2R5A, TRAPPC9, ZFAND4, GPR155, GLUL, PTGES, TBC1D4, CNFN, AMIGO2, ST3GAL5, TIMP2, CLMB, ATF7IP, RDH10, H2BC15, ZBTB20, PTN, PLEKHG3, USP49, ZBTB1, CIART, ASCC3, SF3A1, SFRP2, DSC2, TAF1, C1S, AKAP7, ZNF487, CCDC159, ZNF518A

Column: pcbi.1010761.s009.xlsx-Epi_GEMs-V3629
Genes (44): NOTCH1, CEP128, TXN, CEP350, PDP1, HDAC10, ZNF382, HSPG2, DSG3, DAAM1, SH2B1, SLC6A6, ACSS1, LSM14B, SLC25A24, LIMS2, IL1RN, ENTPD1, UBE4B, IL13RA2, CNTNAP3B, WNT10A, IRF9, DSC2, NXPE3, PER1, TRAF6, RNGTT, AP3M1, MICB, CD83, OTUD1, KIF13B, KCNMA1, CMTM4, PCNX2, RBM47, KLF4, TMEM170B, GABPB2, HEATR3, PRR5, IKZF2, ULK1

Column: pcbi.1010761.s009.xlsx-Epi_GEMs-V3630
Genes (45): FLT1, ENG, ST8SIA1, STX3, NR2F1, DMGDH, IL12RB2, FBXO41, MYC, DENND4A, CORO7, CDK6, DPT, TP53I11, KIF20B, ZBTB34, H3C10, EMP1, UBE2G2, IGFLR1, TMEM167B, ELMOD3, MICAL2, EZH1, CLCA2, FAXDC2, GMFB, PPP1R10, WNT10A, CXCL14, NHERF2, USP22, TUBB2A, SP2, ASXL1, FDXACB1, KDM7A, CXXC1, CSRP2, PDPR, ASB2, GPD2, CEP57, SGK1, VPS9D1

Column: pcbi.1010761.s009.xlsx-Epi_GEMs-V3631
Genes (47): TTC21A, BATF3, ZNF552, SLMAP, SERPINI1, HIPK2, TRIM59, XPA, PAPOLG, COL1A1, EGR1, TNS2, MAPK8IP3, RAB24, GLCCI1, H2BC15, HOMER1, ZNF480, ERRFI1, MLLT10, MAP3K7, BICRAL, MMEL1, H4C5, MTMR10, SHROOM1, XRN1, EML3, CHI3L1, ZBTB33, PBXIP1, UBE2S, FHIT, WDR48, H4C3, C1R, RAB9A, CYTH3, STAU2, CPQ, ZNF668, ZBTB38, HNRNPLL, MAD2L1, ARL17B, VCPIP1, VIRMA

Column: pcbi.1010761.s009.xlsx-Epi_GEMs-V3632
Genes (41): AHI1, ARAP1, NR1D2, ZNF75A, DUOX1, ZNF273, CDKN1A, ATF7IP2, PRR14, CCSAP, ULK4, GSTA1, NFATC2, PTBP2, RHPN1, DDIT3, B3GALT4, TCHP, ASNS, C12orf75, RANBP10, PLPP3, RARRES2, CEP126, TFCP2, FCSK, MYBL2, ZNF333, CPSF7, VPS13D, APOL1, ZNF48, KCTD2, MDM4, FXYD6, ZSCAN16, STK36, MBNL3, LRIG2, P4HTM, BMAL1

Column: pcbi.1010761.s009.xlsx-Epi_GEMs-V3633
Genes (46): ZNF296, CEP170, CYRIA, AQR, MKLN1, MDM2, PIK3C2B, ZNF74, SLC35E2B, AGO3, KAT2B, SIRPB1, OCEL1, RRN3, ITGB8, DNASE1, CWC25, MTF1, CHN1, SELE, XPC, PTGR3, CXADR, PBX2, DENND4A, DGCR2, MAP2K7, DCTN4, AP4E1, CDH13, MAN2B1, ZBTB44, FHIT, JARID2, PARP12, WDSUB1, CACNA2D3, TUBA1A, TECPR1, PBRM1, PBX3, TTLL4, POLR2J2, TSC22D2, COL19A1, TRAF5

Column: pcbi.1010761.s009.xlsx-Epi_GEMs-V3634
Genes (45): CXXC1, RRAGB, CSGALNACT2, HUS1, TNNT3, CC2D1A, SAXO6, ZNF814, TNRC6A, KMT2C, NAP1L5, MSL2, GABARAP, APPL1, HYAL2, CTSV, PLEKHA2, KLF9, SYS1, ELL, PLAU, EBLN2, RAPGEF3, CASD1, CLASP1, CAPN10, PI3, NCOA7, ACTA2, LMTK2, PLAT, NFAM1, MTERF1, NMB, KLHL2, POLM, LIN37, SLC7A5, RANBP6, GDPGP1, TMEM106A, FAM24B, UBE4A, RIPOR2, ULK3

Column: pcbi.1010761.s009.xlsx-Epi_GEMs-V3635
Genes (41): GZMK, SEC23IP, PLEKHN1, TRIM58, TBC1D25, TANGO2, LRRC32, COL13A1, ETV7, PPIP5K2, ASPSCR1, VPS13B, EPS8, RFWD3, SKIC3, P4HA1, TRIQK, SLC26A11, DDX60, CLDN5, ZNF597, SRCAP, UBE2C, SIDT2, PIK3R5, ZNF600, SOX18, CXCL1, RSKR, VPS41, CLDN10, PROSER3, ZNF678, STRN4, MAN2A1, IFIT3, NABP1, MFAP5, STXBP2, DMXL1, SLFN11

Column: pcbi.1010761.s009.xlsx-Epi_GEMs-V3636
Genes (44): S100A12, GON4L, SOSTDC1, SOS2, ATP2B1, OSTM1, RAMP3, MPHOSPH9, ANPEP, GTPBP2, APAF1, SCRN2, BCL2A1, METTL22, SUSD1, IFI44, TAF1C, CXCL12, RNF6, UBE2G2, DUSP16, CRTC1, FBXO11, TNFRSF10D, FOXJ3, ARL4C, SYNE1, WDR26, RBM43, PHTF1, ZNF559, MYB, RNF44, NSUN6, ZNF778, TLR5, TRAPPC10, RAF1, LYG2, SNAPC4, HOXB2, FBF1, ZFAND2A, PBX3

Column: pcbi.1010761.s009.xlsx-Epi_GEMs-V3637
Genes (48): EGR3, ATG9A, SIGLEC5, XRCC4, FSCN1, SOCS3, TAF6L, THAP5, DENND10, TSPAN13, SESN1, GOLM2, GCNT1, CHM, BAHD1, GCC1, STK26, GCNT2, HACE1, ST3GAL1, SRCAP, EEIG2, PIGA, PRH1, NBR1, GAPVD1, TATDN2, MAP3K7, USP19, CTCF, RASSF3, MCTP1, DRAXIN, NFE2L3, DCP1B, TNFSF10, B3GNT2, RRN3, FOXJ2, GCNT4, ZNF570, AXL, ASAH1, ANXA1, PAXIP1, SLC40A1, B3GNT5, CHKB

Column: pcbi.1010761.s009.xlsx-Epi_GEMs-V3638
Genes (44): HACD4, CLIC5, MAST4, SPG11, EMSY, LAPTM4A, ZNF830, APCDD1, SNX29, LRRC69, CHMP7, USPL1, MAP1LC3A, CCL28, ZNF500, ZDHHC1, ELL, LYG2, TRMO, RPP21, FAM110D, CD68, ATG9B, BHLHE40, KIAA0586, SPINT2, PTX3, ZNF429, DHFR2, DSC2, CIPC, ARMCX4, FANK1, SFR1, ATG13, DUSP23, SIN3A, PCIF1, ZBTB22, ARIH1, PMS1, ZNF783, STAT2, THEM4

Column: pcbi.1010761.s009.xlsx-Epi_GEMs-V3639
Genes (44): DDX51, ZCCHC3, RBSN, PDIK1L, CENPV, ZNF512, HIF1AN, SNAPC1, AKT2, CREM, ALDOC, UMAD1, CFB, CSNK1G3, ASF1A, ZNF785, EEIG2, SPRTN, TBC1D25, RPS6KB1, APP, PIK3CA, FMNL3, TTC31, SEC24D, ZHX3, PDPK1, MAN2B1, C2CD3, LIN7A, KANK3, MAU2, KRT81, SULT1C4, RBM45, TF, KRT18, MT2A, WNT5A, SGK3, BMPR2, IL3RA, RAB5B, AMY2B

Column: pcbi.1010761.s009.xlsx-Epi_GEMs-V3640
Genes (39): AGL, YPEL1, TTBK2, CCDC152, ZNF687, SPATA6, TMEM158, ACSL6, DENND4C, PIGG, TOPORS, SGTB, NPC2, NPW, WWC3, ZNF585B, CCR6, CCDC82, POU2AF1, SC5D, PHACTR4, VPS52, ZNF160, SUGP2, PHLDB3, PNPLA6, XPO6, PUM1, HIPK1, FAM228B, PPP1R3F, XPO7, RDH11, IL33, SYCE1L, ISG20L2, PRPF18, ZNF280D, FUT8

Column: pcbi.1010761.s009.xlsx-Epi_GEMs-V3641
Genes (44): ZNF329, AEBP2, LYRM7, EXOC6, ITGA6, MMP9, FAM117A, VPS54, UIMC1, TMPRSS11E, NFE2L3, HUWE1, LRRC37A2, GALT, ERGIC1, IFRD1, SPINK5, LETMD1, TMCO6, RALGAPA1, EPM2AIP1, NBPF9, CSGALNACT2, ZNF169, VHL, TMEM140, TAPBPL, AUTS2, POU2AF1, XBP1, PRKRIP1, C10orf95, PHF21A, ZDHHC1, FCMR, ATXN1, COXFA4L2, ZNF2, SUMO4, HYPK, LDLRAD4, RFNG, RBM41, NKRF

Column: pcbi.1010761.s009.xlsx-Epi_GEMs-V3642
Genes (46): PURA, HK2, SCN3B, ENTPD4, ZNF432, PIK3C2B, FAM76A, HERC5, GHRL, IL32, ECM1, RGS16, SEC24D, IL13RA1, STRN3, HES1, MNDA, ZNF669, CDYL2, TCP11L2, TMEM245, ASPSCR1, SYNJ1, MAGIX, ZNF570, MLLT3, ODAPH, NUP43, ZNF248, RBM22, SCN9A, ZDHHC20, ISG20L2, DUSP28, UBN2, SLFN12, DCLRE1C, TIMP3, MAP7D3, RBP5, PPFIA1, GPR146, C6orf47, SGPP1, KIAA2013, PAPOLG

Column: pcbi.1010761.s009.xlsx-Epi_GEMs-V3643
Genes (46): PIGN, CEP250, RCBTB2, TOR1AIP2, NECTIN2, ZBTB34, ZNF766, TXNDC16, ACCS, PDE4A, MIB1, TP53INP2, DGKH, TMEM154, ENTPD4, CD300E, CYP3A5, SETD5, GAPT, OSBPL11, SLC18B1, PHLDB3, BCAS4, RXRA, LTB4R, SUMO4, CTSK, PPTC7, CKLF, APLN, RALGAPA1, KSR1, SLC7A5, CDH13, RASGEF1B, TRIM25, ZCCHC8, UXS1, PARP16, LTA4H, CPLX1, TMCO6, HEXD, DNAH1, C20orf204, TRPM7

Column: pcbi.1010761.s009.xlsx-Epi_GEMs-V3644
Genes (47): ZNF76, OAS3, ZNF529, CHI3L1, NEFL, POLK, CIDEB, SPEN, COP1, TLNRD1, LENG1, PROB1, MMP13, IRAK3, MCM3AP, ULK1, NCOA7, CKAP2, ZNF48, PLPPR2, SLC38A10, ADCY7, PRSS27, CACUL1, FBXO44, LAMB3, SCPEP1, COL9A3, PEX6, FSAF1, ZSCAN9, DKK1, IKZF2, PMAIP1, ZMYM5, ARHGEF7, THBS4, CXCL8, GPR146, USP9Y, PTPRB, PTX3, TXNDC11, CNOT9, KIF22, COL4A1, SETD1B

Column: pcbi.1010761.s009.xlsx-Epi_GEMs-V3645
Genes (43): CAVIN3, TUBGCP6, URI1, NQO1, BTG2, PRRC2B, ASF1A, SNX29, ASS1, LIMD1, PABPC1L, FRAT1, MAP1LC3A, SMCHD1, ZBTB11, ZC3H12D, WDR73, SCAF4, NUP98, RPP21, STRADB, LYST, MAP3K10, DRC12, GPAT4, PLEKHG2, MYLIP, ZG16B, FBLN2, N4BP1, HACD4, TWIST2, NCDN, JDP2, SC5D, TMEM245, FBXL5, LENG8, GNG4, CCDC88B, AGO1, ATG16L2, NOCT

Column: pcbi.1010761.s009.xlsx-Epi_GEMs-V3646
Genes (41): ZNF264, GDAP2, ASB8, ZNF12, GALNT11, RECQL, TIA1, MXRA8, SLK, NHSL2, ETS2, LRRC37B, SPHK1, GTPBP1, CNFN, GPATCH1, BICD1, POLG, C6orf136, BST1, TMEM135, S1PR5, DIP2B, SLC24A1, DHX37, SZT2, FSAF1, ZNF227, PLCH2, CD8B, BTG2, SLC7A6OS, ZNF184, PELI2, TENT5A, CTSK, FNDC3B, USP4, STK26, PIEZO2, TNFSF12

Column: pcbi.1010761.s009.xlsx-Epi_GEMs-V3647
Genes (44): RAP1GDS1, ZNF251, RSAD1, CCP110, TMEM40, PHC2, VPS13B, CLDN7, TBC1D24, MCOLN1, AP1S2, TAPT1, PLCB1, TRIB2, TDRD3, TNC, AKT3, GNG11, TRAPPC2, PSEN1, PIP4P2, OAS3, ZNF257, RFWD3, PRKAR2B, IP6K1, DCLRE1C, ANKH, MYO7A, ARHGEF11, SLC25A42, RUBCN, FMO4, POLR2M, FRMD4A, CREB5, RRP12, NCOA4, LRCH3, TRIM52, STAM2, PIDD1, PLXDC1, IER5L

Column: pcbi.1010761.s009.xlsx-Epi_GEMs-V3648
Genes (43): CCDC146, TSPOAP1, FUOM, CBX7, PRKAG2, CDC42EP4, LRRC8D, CARF, RRP12, SHC1, ATG16L2, CLEC7A, CDK5RAP1, MPZL3, SLF2, CBLL1, TPP2, CENPB, CENPM, TTC13, ABHD18, NEK8, KIAA0930, SNX13, C1QTNF3, DST, PRKCA, NFATC2IP, FLOT2, PGBD2, UCHL1, NAP1L2, SF3A2, PTPRN2, TUBB6, ARRB1, SAP25, GTF2H2C, THAP1, ZCCHC3, ARHGAP12, KMT2D, KLF7

Column: pcbi.1010761.s009.xlsx-Epi_GEMs-V3649
Genes (43): MDFIC, U2AF1L4, ACRBP, YJEFN3, H4C3, ALG13, ZC3H10, SPRTN, HOMER1, SNAPC1, ZNF282, MFHAS1, DENND10, LMO7, BLTP3A, DEFB4A, RARRES1, XPC, B4GALT1, RORA, SCAPER, AHCYL2, ZBTB10, GPR18, SPHK2, RCSD1, ZNF790, CALHM2, ZNF641, PCGF3, EXOC1, CCDC191, DUSP10, TTC33, XBP1, NELL2, TAF8, NUAK2, WDR26, CTBS, AFAP1L2, XYLT1, HSP90AA1

Column: pcbi.1010761.s009.xlsx-Epi_GEMs-V3650
Genes (45): MMAA, SLC2A13, MAP2K6, ABR, TAF1A, RETN, FAM167B, E2F5, VMO1, SGK3, ATG2A, LDLRAD4, ZNF525, LYN, STX11, ALS2, KRT86, HIC2, RPS6KA4, CYB561D1, TAF8, GPANK1, RBP7, ZNF514, MEI1, NIN, TIAM1, EXOSC6, NR1D2, LEAP2, SIRPB1, KCNMA1, KLHDC10, CBL, SYNJ2BP, CYSRT1, SKI, TAFA2, CREM, TOPORS, SLC9A8, MYO6, KRT6C, PTCH1, AMZ1

Column: pcbi.1010761.s009.xlsx-Epi_GEMs-V3651
Genes (44): RAD51D, FOLR3, CSF2RA, SNX30, MTUS1, FLVCR2, ZNF92, RDH11, CH25H, ARL5B, NGLY1, NR2F2, ITGB8, RAB31, DGCR6, ZNF253, DIPK2A, ALDH1A1, NATD1, TWIST2, SELENOO, RABEP2, C2orf76, XCL2, BTAF1, FAM13B, SIRT1, SSH1, RELCH, CLDN5, FAM110D, FBN2, TSLIG2, CTSK, TRMT6, SBNO2, ZMYM6, CFB, NAA40, MYCL, FBXL5, CCDC146, IL1B, PPM1N

Column: pcbi.1010761.s009.xlsx-Epi_GEMs-V3652
Genes (44): ACACB, SCAMP4, DUSP1, H2BC15, GSN, CXCL2, ZNF790, ZNF567, TCEANC, LETMD1, TMEM62, NAP1L5, CR1, WDR54, ADAM17, CCNG2, LPCAT2, PHAF1, VSTM1, ZNF586, SLF2, PPP1R3D, MAP4K4, ZSWIM8, SYMPK, INAFM2, HDAC4, ARSD, MICAL2, PPM1F, ZNF350, LRRC37A2, ZBTB25, XBP1, LDLRAP1, JUN, SNN, PTTG1, DAPP1, TSHZ3, ZCCHC10, EXOC2, HERC2, AMT

Column: pcbi.1010761.s009.xlsx-Epi_GEMs-V3653
Genes (45): TRPV2, PTPN9, CXCL11, ATAD2B, CALD1, ZNF839, ITGB4, TRIM11, C5AR1, EXOC4, KLHL8, DGKQ, CSGALNACT2, CFAP20, EDN1, KIAA0930, OSGEPL1, AGPAT3, MAN2B1, TOR1AIP2, MAP1LC3B2, SQLE, H1-0, POLK, SYT11, ALPL, ATOSA, KIDINS220, FBF1, NRAS, ADAM15, PKIB, PPIP5K2, KLRG1, ISG20L2, RBM12, CXCL6, BACH1, BEST1, STAMBPL1, SMC1A, CCAR2, KSR1, AGK, MIA2

Column: pcbi.1010761.s009.xlsx-Epi_GEMs-V3654
Genes (46): CXCL5, GABBR1, UBOX5, SLC60A2, EMILIN2, CLEC4E, CXCL11, ZNF274, PTPRS, MX2, RCOR1, SLC35E2B, AKR1B10, TNRC6A, ZFAT, ZYG11B, MPP7, SAA2, GABPB2, KLHL18, SGSH, NFIB, BPGM, LRG1, RGS3, GNG8, CAMKK2, POU2AF1, ZNF217, AP1S3, PLXNA3, ZNF780A, LMO7, KIF21A, ZNF439, PCOLCE, CLDN15, UBAP1L, RCOR3, HILPDA, MED15, ZCCHC7, RNF4, JOSD1, MVB12B, ZNF544

Column: pcbi.1010761.s009.xlsx-Epi_GEMs-V3655
Genes (43): PTGS1, VWA1, MOAP1, SETX, CMTM2, TMCC1, TYMP, DDX51, LIG4, RCBTB1, TMEM63A, NBEAL2, ANKH, INTS8, REV3L, KDM2B, TAB2, SERPINE1, MIS18BP1, FILIP1L, ABCB10, HS3ST3B1, DPY19L3, ANXA3, DRC8, CREB5, TM7SF2, AK9, TRIM25, MUC16, CCDC159, NFKBIB, HDDC3, ARIH1, ZNF775, KLF12, FRS3, RERE, PDE12, RPTOR, MTMR9, SLC35E1, ZBTB34

Column: pcbi.1010761.s009.xlsx-Epi_GEMs-V3656
Genes (41): LTF, SAMD1, SOSTDC1, PRRT3, COXFA4L3, MAP3K10, FAM43A, LAMB3, ANKRD17, SLC6A6, VAV1, ARHGAP29, CTSV, C11orf96, TRAPPC5, CPSF7, CCDC57, PREPL, FAM193B, CBX4, S100A11, HCAR3, MON2, DPY19L3, USP24, FLCN, TSPYL2, TET2, OXSR1, FN1, LSR, C2CD3, TSPAN13, PDE7A, ZGLP1, FBXO41, STK36, PDIK1L, DIS3L2, XKR8, TLE3

Column: pcbi.1010761.s009.xlsx-Epi_GEMs-V3657
Genes (40): DEPP1, PLEKHG2, SHLD1, CCDC88A, SIRPB1, ZNF814, TRIM59, ELMOD3, NAIP, LRRC69, ASNSD1, PXYLP1, AMN1, RBM12B, AGAP9, CLDND2, C1GALT1, LYRM7, CCNY, P2RY11, WASHC4, ALG12, SLC7A11, N4BP3, HEATR3, PREPL, SENP3, RNF130, RBKS, ETV6, TBC1D5, LRIG2, ZCCHC2, ZNF563, KIAA0232, ZCCHC24, SMAGP, RBM47, PKIG, BICD1

Column: pcbi.1010761.s009.xlsx-Epi_GEMs-V3658
Genes (45): MANBA, HBEGF, NRAS, CACUL1, BAG3, TYW1B, PLAU, LPL, ZNF516, ZNF143, DPT, RND3, SORT1, SEMA4F, FMO4, LDLRAP1, TNNC1, ICA1L, FEM1C, MTFP1, POU2F1, RAB12, CCNA2, MAP3K7CL, ATXN7L1, SPOP, CREB1, GADD45B, TBC1D10B, CRYAB, CCDC91, KLF5, MED17, TCEANC, FUT8, IFI44, PLCE1, AGMAT, COG3, HCFC1, MRPL10, TRIM5, MAFK, RRAGD, ADAM15

Column: pcbi.1010761.s009.xlsx-Epi_GEMs-V3659
Genes (40): ZNF181, GABARAP, VPS11, GPAT4, AP1S2, INPP5F, ASAH1, RSAD1, ARID1A, SERPINB9, SC5D, GDF11, THRA, P2RY11, ANAPC1, FOXK1, KIF22, RND3, PUM1, ING5, RAD1, SGSM2, SORL1, EPHB6, KRT15, LAMB2, OSBPL5, ARHGAP11B, RAB11FIP4, ZNF75A, TBL1X, NPIPA1, NOTCH4, FLVCR1, FKRP, TOB1, B3GNT5, TAB2, CDK12, BDP1

Column: pcbi.1010761.s009.xlsx-Epi_GEMs-V3660
Genes (44): KAT6B, MS4A6A, NFKB1, OSBPL11, GPS2, INKA2, ZFR, CEACAM6, ZFP90, TNFRSF10A, RASGEF1B, CD33, ADGRL2, ARRB1, ARID2, FAM117B, ZCCHC2, NNMT, RNF146, PPP1R12B, FOXO4, SF3B3, TMEM107, CHORDC1, PNPLA6, DPY19L3, SFR1, ACADSB, WRN, OCEL1, KSR1, DENND1A, ADAM17, MAN2B2, AFAP1L2, RASSF4, DPYD, STX17, CXCL14, ZNF839, LRP3, AMTN, ETV3, C10orf95

Column: pcbi.1010761.s009.xlsx-Epi_GEMs-V3661
Genes (41): CMTR2, ZNF181, TGFB3, S1PR3, DYRK1A, CYP27A1, PEX26, NKRF, CLDN7, ZYG11B, NRAS, PAPPA, TTLL3, SFXN5, KRT6B, DPYSL2, SENP3, RIPK3, PPFIBP1, LGALS3, EXOG, MGA, BIRC5, TNFSF10, PGGT1B, GALNT11, CCDC91, AGAP4, APLN, TXNDC11, SGK3, MYB, WIPF2, LTBP4, PYROXD1, DCP1A, PTBP2, GNPAT, NHSL2, CLDN1, DHRS9

Column: pcbi.1010761.s009.xlsx-Epi_GEMs-V3662
Genes (42): ITIH5, GPS2, DGCR6, EAF1, FAABTP, DUSP28, CD81, TSC1, ZNF362, ARHGEF7, FHIT, SECTM1, SPATA33, U2AF1, RBM41, IRAK2, DDHD2, MEX3C, VPS50, IGFBP6, SGSH, PILRB, BRD3, NBPF10, NICN1, EML4, DYRK1A, KAT8, WDR26, PLEK, IFIT2, SLC15A4, OMD, GPR146, OLFML3, ZC3H18, ANKMY1, HMOX1, CERT1, GLE1, SZT2, CSTF2T

Column: pcbi.1010761.s009.xlsx-Epi_GEMs-V3663
Genes (41): NR4A2, NAF1, POLR2M, FBXW11, BANP, TK2, RAB33A, ELMOD3, KRT75, AKT2, HCAR3, TIE1, PGBD2, CIPC, BCL2L11, CNFN, MED26, SRCAP, PANK3, CENPL, PPM1F, NIBAN1, BTLA, ZEB2, SNX22, VPS8, MAP9, DNAJB4, ACYP2, PTER, ACAA2, LIN37, SYNJ1, ATP6V0A2, ATF7IP, MMP10, SUCO, ATG2A, GTF2IRD2B, CALHM6, FAM199X

Column: pcbi.1010761.s009.xlsx-Epi_GEMs-V3664
Genes (43): CIDEB, NPIPB4, KIR2DL1, FGF7, BLTP3B, KLHL25, STAMBPL1, NINL, RDH5, RMDN2, CYTL1, NCKAP5L, SAMD8, COG5, RPS6KC1, ZNF510, TMPRSS11A, UBXN7, ZBTB14, SLC2A11, CAMK2D, TMEM86B, TXNDC16, S100B, ETV7, AGR3, WDR59, ZNF562, SDC1, CKB, FNIP2, HEATR1, SLC8B1, SEMA4A, MIS18BP1, NAF1, ATXN1, SCAMP1, DHX58, PBX3, BLTP2, ANKRD36, HCFC1

Column: pcbi.1010761.s009.xlsx-Epi_GEMs-V3665
Genes (43): SCN3B, POLD4, DYRK1B, ATG7, ZNF440, TRAPPC5, PHF2, AP1AR, TXNDC11, DPYD, DPEP2, EXTL3, OAF, ATP6V1B2, IQCN, VPS39, TBX1, ATXN1, SP3, RAB3D, KIAA1143, TCEANC2, PPM1A, HELZ, ZNF282, RNF14, ZSWIM4, TMTC1, DZIP3, ZNF586, CLEC4A, ABCA5, CTHRC1, CBX4, DXO, RXRB, HERC2, SEC24D, TMLHE, RAB30, S100A2, ACSL4, USP22

Column: pcbi.1010761.s009.xlsx-Epi_GEMs-V3666
Genes (39): AHCYL2, RUFY2, ZNF484, CSF3, MAP4K4, NUMA1, PPP1R14A, TRIM73, NDE1, SERINC2, ARRDC3, UNKL, MICAL2, RP9, PPP3CB, PRMT7, TMEM131, SERTAD3, GNB4, ACTR3B, DLL4, ENTPD4, NOCT, FHIT, TLNRD1, DMXL1, LEAP2, NR4A1, DUSP22, PTAR1, ZBTB25, ZNF263, CDA, GNG4, B3GALT4, OASL, TUBB4B, H1-2, SF3A1

Column: pcbi.1010761.s009.xlsx-Epi_GEMs-V3667
Genes (39): CSF2RA, RFX7, IFIT3, ABHD15, ATF1, KRT15, ACSM3, IRAK2, PIDD1, TNFRSF10D, CABIN1, UBXN11, SP4, THAP6, ECM1, FABP5, NRP2, MTERF2, C1R, RAB11FIP1, DGKA, P2RY14, ZFPM1, TMEM106B, ZC3H6, PPWD1, MMD, NOTCH1, CYBB, ADM, APOBEC3F, FSAF1, ICOSLG, RABL2B, ABHD2, RASSF6, NPHP3, IL13RA1, LTO1

Column: pcbi.1010761.s009.xlsx-Epi_GEMs-V3668
Genes (42): NOXA1, DTNBP1, ARHGEF40, DSC3, S1PR5, CCPG1, ZNF687, ERN1, VPS8, SLC38A12, WDR37, PCDH17, ABCA5, TRIM14, LIN37, SLC2A4RG, AMMECR1, NAA30, RGS18, PIDD1, SMAD4, CLMB, DRC12, NRG1, HHEX, TEP1, FAM76B, USP9X, ADCK1, RBM43, OTULINL, IKZF4, SUSD6, ZNF506, METTL4, PDK3, FKBP11, FGF4, C2CD5, GSE1, THAP5, CALCOCO1

Column: pcbi.1010761.s009.xlsx-Epi_GEMs-V3669
Genes (45): CASC3, CXXC5, ADAMTS4, AP4B1, MTMR1, SYS1, KCNJ2, SERPINB3, FCHO1, PCBP3, TATDN2, AP1G2, AGR2, ZC3H10, NICN1, REL, AMZ1, LRCH3, NRIP1, KIF2A, ZNF564, RAB24, ZNF891, NDE1, VAMP4, DHFR2, ZNF529, F13A1, AXIN1, UBR3, BLTP3A, HDAC9, ZKSCAN1, CDH11, ZBTB20, BRF1, SPIN4, TGFB3, PCOLCE, H2BC11, ZNF44, CNOT4, CYRIA, NGDN, VPS9D1

Column: pcbi.1010761.s009.xlsx-Epi_GEMs-V3670
Genes (44): UBOX5, ACSF3, DBT, RASGRP4, GAB2, ASXL2, NR2F2, ZNF507, NEU3, MTMR3, RAD17, KANSL1L, ZNF708, MX1, LRG1, TNF, CXCL9, DXO, FOXJ3, RRAGD, TSLIG3B, VPS54, LENG1, ERCC6L2, ARID1B, KLHDC1, TMEM45A, RBM22, MLLT10, NRP2, TGFA, BBIP1, NUP153, SBNO2, ACP5, CPEB3, BCL11A, AVL9, KDM2A, MAP3K14, RFLNB, MTREX, ELMO2, PARP6

Column: pcbi.1010761.s009.xlsx-Epi_GEMs-V3671
Genes (43): LRP2BP, DGAT2, ZNF587B, PARP4, IRAG1, RPRD1B, NABP1, IKZF4, DAGLB, C3orf38, LY75, KAT6B, USP11, ZFR, CSTB, FABP5, DKK3, RPGR, CCDC57, PDPR, ITPR1, PCYT2, PGGHG, EIF3C, BCDIN3D, ATXN2, RAB27B, CALCRL, UBXN2A, ZNF275, H6PD, NOL4L, GATAD1, ZBTB49, CUL4A, ZNF624, TPM1, RNF4, NUP214, AGAP9, XAB2, PLEKHB1, CSAD

Column: pcbi.1010761.s009.xlsx-Epi_GEMs-V3672
Genes (42): RABL2A, S100A14, ITGAE, ATG16L2, RMND5A, RNF122, ACP6, NCKAP5L, ZBTB11, SDR16C5, ZNF514, KBTBD3, OSBPL7, HSPA6, BLTP2, HAUS3, AURKB, ULK2, H2BC5, RHBDF2, DGCR6, CAMK2G, MPZL2, NR3C1, CBR4, SETD5, ZNF561, MORC3, SUPT3H, TRIOBP, NAP1L5, ALDH5A1, PSD4, SSTR3, ARHGEF3, FST, STXBP3, JAZF1, SOCS7, RHOU, ZNF638, GALNT6

Column: pcbi.1010761.s009.xlsx-Epi_GEMs-V3673
Genes (39): GALT, STARD3, MAP4K2, VCPKMT, PGAP6, KIF21B, TMEM120A, C2CD5, TSPYL4, MGA, SH3BP2, TSPAN1, POLG2, CDAN1, TPD52, RAB4B, CTBP1, PDE3B, TRIOBP, LIMA1, NLRC5, NRL, KIFC2, PLA2G6, MLLT11, SLFN11, WFDC1, KLK8, POGLUT1, COG5, OSBPL10, TAOK1, BCL11A, SFXN3, TAS2R14, SLC35A1, TPM2, SLFN13, PRKAG2

Column: pcbi.1010761.s009.xlsx-Epi_GEMs-V3674
Genes (45): IL7R, RFX1, CRABP2, ANO9, MSMP, ZMYND8, PFKFB4, KLK11, SOCS1, GDPD1, THADA, STN1, RC3H2, ERRFI1, PLEKHH2, ZNF280B, PPFIA1, BLNK, SETD5, SLC25A30, SMAGP, SLC37A3, SYNGAP1, VEGFA, COL5A1, ANO6, TPP2, CSF3, SLC33A1, ADPRM, CNST, SIT1, MTMR3, YY2, AXIN1, RANBP10, IGHMBP2, CDK12, FAM43A, KLHDC4, HSPA2, ARHGAP19, MPZL3, VPS52, PCOLCE

Column: pcbi.1010761.s009.xlsx-Epi_GEMs-V3675
Genes (42): KCTD20, AREG, CXCL6, RDH5, KIF13B, UBE4A, SHTN1, HINFP, NFIL3, MYBL2, S1PR1, CXCL2, DNHD1, NDRG1, SLC4A8, TK2, ZFX, TMEM255B, MAP3K5, NBPF15, CYGB, PDGFA, RNASE2, PPP2R5E, MEST, TAMALIN, ABCD1, GTF2B, TUBB2A, ZNF527, XPO6, AJM1, WARS1, BTN3A1, KCTD18, GJA4, TRIM14, PSME4, TNFRSF18, EPHA2, TRAPPC10, EHMT1

Column: pcbi.1010761.s009.xlsx-Epi_GEMs-V3676
Genes (45): UMAD1, ZNF569, APOBEC3F, PRMT2IP, ARHGEF9, TBCCD1, ZNF148, CD180, DNMT3A, ING1, KAT8, CASC3, ERCC6L2, RNF19B, STX16, AURKB, VMO1, PDLIM4, SHLD2, BTBD7, PRSS22, POC5, CD4, ATXN7, ZNF304, TRIM5, DDHD1, AP1G1, LPAR6, MBOAT7, COL11A1, BCL2L11, ZFYVE27, IGSF8, SMNDC1, HTRA3, ZNF100, SLC49A3, KIAA1328, NEDD9, RNASEK, NR3C1, NGLY1, KRABD5, LHFPL6

Column: pcbi.1010761.s009.xlsx-Epi_GEMs-V3677
Genes (42): PLK1, FBXW11, ALDOC, LPAR2, NEFL, BLOC1S6, CCL22, TMEM161B, CHUK, ZNF678, KCTD18, BLOC1S3, SERPINB5, SETD1B, ZNF597, TUBB, COL14A1, KCNJ2, MVB12B, ACSL4, CERT1, FHL1, ACRBP, SDCBP2, SORT1, ATP6V0A2, ATG9A, ZNF692, STAG1, MPV17L, FBN2, APOBEC3G, SDE2, COL1A2, CDK1, HYPK, KIAA0513, ARHGEF3, NATD1, NAA40, FNDC3A, POMT1

Column: pcbi.1010761.s009.xlsx-Epi_GEMs-V3678
Genes (42): ZNF703, AFAP1L2, C3orf62, SOCS2, ATP6V1A, DENND6B, SDR39U1, OTUD1, TRAPPC2, ATG16L2, NTRK2, TFEC, OXSR1, SPATA2L, ATP10A, LGALS7B, POLI, BATF3, LENG1, ZNF699, CDKN2D, SBF2, SAT1, CDK5RAP1, CLK2, TMEM135, ISLR, ZNF611, FRMD4A, KPNA2, TRIM33, GLCCI1, RNASE2, KMT5C, SWSAP1, COG2, ABCC10, ARRDC3, SMG7, CLDN11, PDPN, MAP3K1

Column: pcbi.1010761.s009.xlsx-Epi_GEMs-V3679
Genes (46): CCDC136, DOK3, ARSG, IGF1, TEP1, FGFBP3, CLASP2, GTF2IRD2B, FGD2, RND3, NLRC5, DGCR2, LIN37, APOL2, ASB2, CCDC80, ZNF550, LTA, TRIM25, ANKRD37, CMTR2, LRP2BP, KBTBD3, C1orf56, PTPRJ, C19orf33, GDF15, ISG20, SLFN11, MBNL3, TNFRSF25, MED16, ZNF26, METAP1D, ERCC5, CHMP7, IGFBP3, ZBTB2, RBM10, HACD4, SH3TC1, PPP1R35, RNF111, RBM15, RDH13, TIGD1

Column: pcbi.1010761.s009.xlsx-Epi_GEMs-V3680
Genes (42): USE1, KLK10, NIPAL3, KIF1B, ZNF652, B3GAT1, OXSR1, MAP3K1, IRAK1, DERL3, DOCK10, CNNM3, HIPK3, GMCL1, FAM24B, KYAT1, SAMTOR, MED14, CCNYL1, ZSWIM8, PHF6, FOXK2, ARAP3, TMED8, H4C5, BACE2, SHPRH, DDX60L, SLC6A16, NR1D2, PLEKHM1, ICAM1, MYCT1, NEK4, PSAP, XRRA1, CAVIN1, TMEM40, PHLDA2, ABRAXAS1, AEBP2, RDH5

Column: pcbi.1010761.s009.xlsx-Epi_GEMs-V3681
Genes (44): CA5B, RHBDF2, SARM1, IL24, YPEL2, YY1AP1, SRF, GPALPP1, ZNF451, ADAMTS2, MAP3K5, RBBP5, KLK5, SEMA3B, IREB2, DICER1, STS, SLN, APLN, LARP4B, GABARAP, ARMC2, PHTF2, OLFML3, ARHGAP35, GK, GEMIN7, ZBTB25, PPWD1, VPS26B, KLF11, DENND4B, KCNJ2, ZNF318, CTSC, UPF3B, VAV3, KCNK12, HEMK1, ARHGEF40, TAGAP, DNAJB4, RPL7, MCM7

Column: pcbi.1010761.s009.xlsx-Epi_GEMs-V3682
Genes (45): TC2N, GABBR1, CRABP2, APC, ZNF281, LCE3D, ZNF761, KIAA0930, SLCO2A1, PAPOLG, DHX57, GOLGA8B, IGFBP6, CERK, FAS, TRAFD1, CHIT1, JMY, PBX4, SELP, XYLT1, PPP1R14B, SYNM, WDR89, SLC9A6, SMIM8, NPC2, MYEF2, SMG6, STRADB, SHC1, KIDINS220, RPL7, NACA2, UBE2S, ZNF181, SNX9, IGSF6, RNGTT, CHIC1, CD72, ACSM3, SP4, SERINC5, KIZ

Column: pcbi.1010761.s009.xlsx-Epi_GEMs-V3683
Genes (44): RARRES1, FBXL4, DPT, CD34, PDS5A, FHIP1B, ABHD18, STAT6, GPR82, MCEMP1, LMNB1, PACS1, FGFBP3, KLHL21, BTG2, ABHD10, ACTR3B, ASPM, CSF2RA, MON1B, KLHL2, HENMT1, MADD, ARL8B, SH3BGRL2, NPC1, COX7A1, HPGDS, MTMR4, RDH11, PRPF18, JSRP1, PRAM1, ADAM17, PSEN1, NAIF1, PSTPIP2, CDKN3, IRAG2, LHFPL6, ZNF644, ANKRD28, FKBP4, GOLGA4

Column: pcbi.1010761.s009.xlsx-Epi_GEMs-V3684
Genes (44): BATF3, RASGEF1B, RABL2A, CENATAC, ASGR2, ATP1B1, DLL4, EPS8, CCND2, FTH1, KLF4, SLC38A12, SYTL3, DAPK2, KIAA1958, SMYD4, GSK3B, ITM2C, ST6GAL1, PTHLH, XRRA1, NDE1, ARID3B, ANKZF1, TYW1B, YJEFN3, CXCR3, TLR2, MCM3, BCL3, PAK1, RNF39, ZGLP1, C1orf56, RCOR3, GPALPP1, MRPS31, TRAF6, PHKG1, C3, RNF144B, ZNF559, ATP1B3, MICA

Column: pcbi.1010761.s009.xlsx-Epi_GEMs-V3685
Genes (45): SLC23A2, GNA13, TPCN1, TRMT13, CDKN2D, RAB11FIP1, EPM2AIP1, NPHP3, OPN3, REL, KLF5, AKAP8L, NOSTRIN, UBXN2B, TSPAN1, ICOSLG, BLOC1S6, AK9, HACD4, ZCWPW1, CSF2RA, PIK3C3, HSPG2, ZNF347, ZNF518A, SAP30, SIGLEC1, DCAF1, AQP1, ABCD1, WHAMM, ADNP, ELMOD3, ZNF100, ZBTB26, RTP4, ZXDC, RAB30, RNF138, PLA2G2A, FMO4, RPP21, DNAJC16, PIBF1, TRIM5

Column: pcbi.1010761.s009.xlsx-Epi_GEMs-V3686
Genes (41): REC8, LAMB2, RNASE1, SHISA2, SLC35E3, HSPB1, FOXP3, INPP5B, GMFB, EGLN1, TFE3, SLC25A53, CLEC4D, BCL2A1, AGAP9, GPCPD1, BCL2, TINAGL1, JSRP1, TMEM167B, MB, ARSG, AKAP11, CMTR2, TMEM100, KLHL36, AGMAT, CNOT8, ITM2C, MIA3, FBXO31, BORCS6, HAS2, GDPD5, ABR, KLHL2, ATP2B4, ZMIZ1, TRAPPC8, LIF, EPCIP

Column: pcbi.1010761.s009.xlsx-Epi_GEMs-V3687
Genes (45): MMP10, MAP3K12, CTBP1, STX17, ALPK1, RCBTB1, NADSYN1, LMTK2, ICAM1, GOLGB1, RAB8B, CXCR2, TDRD3, INO80B, UBE2Q1, MAP3K10, SETD7, OVOL1, BRWD3, TMOD2, POC5, IRF2BP2, ZNF136, NAGA, SEMA3A, MAP1LC3A, SUGP2, PPP1R15B, FAM167B, SLC25A53, SLC20A1, METTL4, SPIDR, KRTDAP, GREM1, GHRL, TOR4A, MDC1, ZNF839, CAV2, PHLDA2, RAD9A, USP4, ZNF605, MED17

Column: pcbi.1010761.s009.xlsx-Epi_GEMs-V3688
Genes (42): OCLN, MON2, RAB27A, PDGFRA, SF3A2, ELL, RPRD1A, N4BP2, SIMC1, TLR10, ATP11A, LYN, CCDC186, ZNF439, SEC23IP, IFI27, PRRC2A, SLC25A26, SETX, NAMPT, GTF2B, AREG, TOM1, DPYD, MSMB, ZBTB20, PIK3C2B, KLK10, TRAPPC14, FCER1A, KRT17, ANXA1, MRPS24, PHF7, TRAF1, MAPKAPK2, NUDT16, CDK12, NFE2L3, APOC1, SNX30, NSUN3

Column: pcbi.1010761.s009.xlsx-Epi_GEMs-V3689
Genes (41): PCSK1N, SRD5A3, HMG20A, HK2, SIPA1L1, CALML3, EREG, SUGP2, BTN2A1, SETD7, LENG8, TUBB6, KLHDC4, CEP57, FOXJ3, ETFDH, TMEM260, MSR1, ST6GALNAC6, COL18A1, MXRA8, ZFP91, GALC, LRRC8D, ASAP1, FUT7, MOSPD2, PMAIP1, ALKBH6, BCL2, SLC45A3, PIDD1, CLDN3, PAFAH2, UBR3, ZBTB33, CDCA7, ZNF680, S1PR2, PATL1, TATDN2

Column: pcbi.1010761.s009.xlsx-Epi_GEMs-V3690
Genes (40): SUGP2, XPA, NFKB1, SRCAP, SDR39U1, INPP4A, HYAL2, PSCA, KLF16, ZNF385A, SLC25A44, SYTL2, RNF122, PLAT, SMCR8, POGZ, ULK4, RIPOR2, FLT1, AEBP2, ASGR1, EGR2, FAM13B, KIR3DL2, EEF1G, STRBP, CLCN7, ZNF143, NBPF12, LIMK1, MTERF1, WDFY2, PNPLA6, PRPF18, CENPL, ANKS1B, TMT1A, TDRD3, KLF4, EGFL7
